Paper: PMC12801292
Source: Rummagene, which extracts columns of genes from supplementary tables. Genes are given as human symbols even where the study used another organism, and not in the table's order.

Column: ci5c02197.nxml-4-kinase
Genes (20): BRAF, BTK, CAMK1G, CAMKK1, CDK1, CDK7, CLK3, CSNK1D, DCLK1, DYRK3, FGFR2, FLT3, MARK2, PAK2, PLK4, PRKACA, ROCK1, STK24, STK3, WEE1

Column: ci5c02197.nxml-4-kinase_1
Genes (20): CDK6, CILK1, DAPK1, EPHA3, IRAK4, LCK, MAP2K1, MAPK13, MAPK8, MAPKAPK2, MINK1, MKNK1, PHKG2, PLK1, PLK3, PTK2, RPS6KA3, SRC, TYK2, VRK2
